Paper: PMC7923505
Source: Rummagene, which extracts columns of genes from supplementary tables. Genes are given as human symbols even where the study used another organism, and not in the table's order.

Column: 13195_2021_Article_789.nxml--Unnamed_1
Caption: all individuals remained significant in both the A− (61/63) and A+ (41/63) groups (Fig. **2**)  Proteins displaying significant slope differences between A+ and A− individuals sorted by t-tau rhoHGNC IDSNCBRPH3ABASP1GAP43CHL1CDH8LY6HTMEM132DCEND1SLITRK1CADM2OMGCACNA2D1VGFNRCAMNCANAPLP1ECM1AMPHCCKCLSTN1NFASCPIK3IP1PAMPEBP1DKK3NPTXRVASNNPTX1MEGF10MOGSYT11POMC
Genes (33): AMPH, APLP1, BASP1, CACNA2D1, CADM2, CCK, CDH8, CEND1, CHL1, CLSTN1, DKK3, ECM1, GAP43, LY6H, MEGF10, MOG, NCAN, NFASC, NPTX1, NPTXR, NRCAM, OMG, PAM, PEBP1, PIK3IP1, POMC, RPH3A, SLITRK1, SNCB, SYT11, TMEM132D, VASN, VGF

Column: 13195_2021_789_MOESM1_ESM.xlsx-Supplementary_Table_7-Supplementary_Table_7_P-values_for_linear_regressions_and_Wilcoxon_rank_sum_tests_regarding_sex_differences
Caption: Significant associations with either t-tau, p-tau or Aβ42 were found for 63 proteins (Fig. **1**)  Additional file 1: Supplementary Table 1. Rho values and linear regression results for total-tau correlations in all individuals and with individuals divided by Aβ42/Aβ40 ratio. Supplementary Table 2. Rho values and linear regression results for phospho-tau correlations in all individuals and with individuals divided by Aβ42/Aβ40 ratio. Supplementary Table 3. Rho values and linear regression results for Aβ42 correlations in all individuals and with individuals divided by Aβ42/Aβ40 ratio. Supplementary Table 4. Rho values and linear regression results for total-tau correlations in all individuals and with individuals divided by CDR score. Supplementary Table 5. Rho values and linear regression results for phospho-tau correlations in all individuals and with individuals divided by CDR score. Supplementary Table 6. Rho values and linear regression results for Aβ42 correlations in all individuals and with individuals divided by CDR score. Supplementary Table 7. P-values for linear regressions and Wilcoxon rank sum tests regarding sex differences
Genes (7): CCL22, CHI3L1, CLEC2L, RIMS3, TNR, VCAM1, VWC2L
